Source: Rummagene, which extracts columns of genes from supplementary tables. Genes are given as human symbols even where the study used another organism, and not in the table's order.

Genes (152): ADGRF5, ADORA2A, ADRA1D, AFF2, APBB1IP, ARPP19, CA10, CACNG5, CALB2, CALM1, CALM2, CALM3, CARNS1, CASZ1, CAVIN2, CBLN1, CBLN2, CCK, CDK18, CER1, CFH, CHRM2, CHRM3, CHRNA2, CHRNA3, CKB, CLDN5, CNTNAP3B, COBLL1, COL19A1, COL1A2, COL6A2, COL9A1, CPNE4, CREB3L1, CRH, CRHR2, CSF2RA, CSPG4, CST7, CX3CR1, DCN, DGKK, DKK3, DLX1, DRD1, DRD2, EBF1, EXOC1L, FGFR3, FOXC1, FOXP2, GALNTL6, GALR1, GFRA2, GGT5, GLP1R, GNG11, GPR26, GPR6, GPR88, GRIN2C, GRIN3A, GZMA, HAPLN4, HIGD1B, HPCA, HSP90AA1, HTR3A, IFITM1, IL1RAPL2, IL32, IL7R, ISL1, ITGAX, ITIH5, KCNC2, KCNT2, KMO, KRT19, LECT2, LEF1, LILRB4, LST1, MCHR2, MEGF11, MKX, MNDA, MYL9, MYRF, NCOR2, NFATC4, NKG7, NPFFR2, NPNT, NPR3, NRGN, NXPH2, NXPH4, OCA2, OPRD1, PAMR1, PAPLN, PCP4, PCSK1N, PDE10A, PDGFRA, PDYN, PENK, PHACTR1, PLPP2, PLSCR5, PNOC, PPP1R1B, PPP1R1C, PRDM16, PRF1, PRSS12, PTHLH, RAB3B, RANBP3L, RGS1, RGS18, RXFP1, S100A4, SCN5A, SERTM1, SH3TC1, SLC10A4, SLC14A1, SLC27A6, SLC35D3, SLC39A12, SLC7A3, SMIM32, STAC, TAC1, TAC3, TBX18, TNR, TRH, TRIM59, TRPM8, UCHL1, UPB1, VCAN, VIP, VIPR2, VSIG4, VWC2L, WNT10B, ZNF804B
Column: 41467_2025_57339_MOESM1_ESM.pdf-2-LRP2

Genes (1012): A2M, ABCA1, ABCB1, ABCC4, ABHD3, ABL2, ABTB2, ACSBG1, ACSS1, ACTN1, ACTN2, ACVR1, ADAM12, ADAM19, ADAM23, ADAM28, ADAMTS17, ADAMTS19, ADAMTS3, ADAMTS6, ADARB1, ADARB2, ADCY1, ADCY2, ADCY9, ADGRL2, ADGRV1, ADK, ADORA2A, AFF3, AGBL1, AGBL4, AKAP12, ALDH1A2, ALOX5, AMMECR1, ANKMY2, ANKRD18A, ANKRD30B, ANKRD30BL, ANKRD33B, ANKRD34B, ANKRD7, ANO1, ANO3, ANO5, ANOS1, ANTXR1, APBB1IP, APCDD1, APOE, AQP4, ARC, AREG, ARG2, ARHGAP10, ARHGAP15, ARHGAP18, ARHGAP20, ARHGAP22, ARHGAP24, ARHGAP26, ARHGAP44, ARL15, ARMC9, ARPP19, ASIC2, ASTL, ASXL3, ATF3, ATF7IP2, ATP13A4, ATP1A2, ATP1A3, ATP1B1, ATP1B3, ATP2B1, ATP2C1, ATP6V1H, ATP8A2, ATP8B4, ATRNL1, B2M, B3GALT5, B4GALNT3, BACE2, BAG3, BCAS1, BCL11A, BCL11B, BCL2, BEX1, BICC1, BICDL1, BLNK, BMAL1, BMP6, BRINP1, BRINP2, BRINP3, BTBD9, BZW2, C11orf96, C1QTNF4, C3orf70, C4orf50, C4orf54, C8orf34, CA10, CA12, CABYR, CACHD1, CACNA1B, CACNA1C, CACNA1D, CACNA1E, CACNA2D3, CACNB2, CACNB4, CACNG2, CACNG3, CACNG4, CADPS, CALB1, CALD1, CALN1, CALY, CAMK1D, CAMK2A, CAMK2D, CAMK4, CAP2, CARMIL1, CCDC126, CCDC144A, CCDC148, CCDC3, CCDC39, CCDC6, CCDC85A, CCDC88C, CCSER1, CD14, CD44, CD74, CD86, CDC42SE2, CDH12, CDH13, CDH18, CDH19, CDH2, CDH4, CDH6, CDH7, CDH8, CDH9, CDHR3, CDK14, CDKL5, CDR2, CELF2, CELF4, CEMIP, CEMIP2, CEP112, CEP126, CERS6, CFAP161, CFAP54, CFAP61, CFTR, CHCHD10, CHGB, CHORDC1, CHRM3, CHST11, CHST15, CHSY3, CIT, CLCF1, CLDN5, CLEC2B, CLVS1, CLVS2, CNDP1, CNKSR2, CNR1, CNTN1, CNTN3, CNTN4, CNTN5, CNTNAP2, CNTNAP3B, CNTNAP5, COCH, COL24A1, COL25A1, COL26A1, COL28A1, COLEC12, COX4I1, COX7C, COXFA4L3, CPE, CPEB3, CPED1, CPNE8, CPXM2, CRIM1, CRY1, CRYM, CSF1R, CSF3R, CSGALNACT1, CSMD1, CSMD3, CSPG4, CST3, CTNNAL1, CTXN1, CX3CR1, CYFIP1, CYTH3, DAB1, DACH1, DAPK1, DCC, DCLK1, DCX, DDR2, DDX60L, DENND1B, DGKB, DGKH, DGKI, DIAPH1, DIAPH2, DISC1, DKK3, DLGAP1, DLGAP2, DLGAP3, DNAH6, DNAH9, DNAJA1, DNAJA4, DNAJB1, DNAJC1, DNHD1, DOCK11, DOCK2, DOCK8, DOK5, DOK6, DOP1B, DPP10, DRC11, DRD1, DRD2, DSCAM, DTNA, DUSP1, DUSP2, DUSP5, DUSP6, DYNC1I1, EBF1, EEF1B2, EFEMP1, EFNA5, EGFR, EGR1, EGR2, EGR4, ELL2, ELOVL2, ELOVL5, EML1, EML6, ENC1, ENDOU, ENPEP, ENTPD1, ENTREP2, EPAS1, EPB41, EPB41L3, EPB41L4A, EPHA4, EPHA5, EPHA6, EPHA7, EPHB1, EPHX4, EPS8, ERC1, ERC2, ERICH4, ESYT2, ETNPPL, ETV1, ETV7, EXT1, EYA1, FAM110B, FAM135B, FAM149A, FAR2, FARP1, FAT3, FBXL14, FBXL18, FBXO16, FBXO34, FGD2, FGD4, FGF12, FGF13, FGF14, FHOD3, FIG4, FKBP5, FLRT2, FLT1, FMN2, FNBP1L, FNDC3A, FOS, FOSB, FOSL2, FOXK2, FOXP2, FRAS1, FRMD4A, FRMPD4, FSIP1, FSTL4, FSTL5, FYB1, FZD3, GABRA2, GABRA4, GABRB1, GABRB2, GABRB3, GABRG2, GABRG3, GAD1, GADD45B, GALNT17, GALNT18, GALNTL6, GBE1, GHR, GJA1, GJC1, GLI3, GLIS3, GNA14, GNAL, GNB5, GPC5, GPC6, GPM6A, GPR149, GPR158, GPR183, GPR6, GPR63, GPR88, GPRIN3, GRAMD2B, GREM1, GREM2, GRIA1, GRIK1, GRIK2, GRIK3, GRIN2A, GRIN2B, GRIP1, GRK3, GRM1, GRM4, GRM5, GRM7, GRM8, GSG1L, GTSE1, GUCY1A1, GUCY1A2, GULP1, HCN1, HDAC9, HECW1, HINT1, HIVEP2, HLA-DRB5, HLCS, HMGCLL1, HOMER1, HPCA, HPSE2, HRH2, HS2ST1, HS3ST2, HS3ST4, HS6ST2, HS6ST3, HSD17B2, HSPA1A, HSPA1B, HSPA4L, HSPA6, HSPA8, HSPB1, HSPD1, HSPE1, HSPH1, HTR1E, HTR2A, HTR2C, HTR4, HUNK, ICA1, ID3, ID4, IER5, IFRD1, IGF2BP2, IL12RB2, IL16, IL2RA, IL32, INHBA, INPP4B, INPP5A, INSYN2B, IPMK, IQCJ-SCHIP1, ITGA1, ITGA2, ITGAV, ITGAX, ITPR1, ITPR2, JADE3, JARID2, JCAD, JPH1, JUN, JUNB, KALRN, KANK4, KCNB1, KCNB2, KCND2, KCND3, KCNH1, KCNH7, KCNIP1, KCNIP4, KCNK2, KCNMA1, KCNMB2, KCNN3, KCNQ3, KCNQ5, KCTD1, KCTD16, KHDRBS2, KHDRBS3, KIAA0825, KIAA1217, KIAA1549L, KIF26B, KITLG, KL, KLHL13, KLHL2, KLHL25, KLHL29, KSR2, LAMA2, LAMB1, LAMP5, LARGE1, LBH, LCP2, LDB2, LHFPL3, LIN7A, LINGO2, LMO3, LMO7, LNX1, LONRF3, LOXHD1, LPCAT2, LPL, LRFN5, LRIG1, LRMDA, LRP12, LRP2, LRRC49, LRRC8B, LRRK2, LRRN1, LRRN3, LRRTM3, LRRTM4, LUZP2, LY86, LYN, MACROD2, MAF, MAGI3, MAML2, MAML3, MAMLD1, MAN1A1, MAOB, MAP2, MAP3K1, MAPK4, MAST4, MATR3, MCTP1, MCTP2, MCU, MDGA2, ME1, ME3, MED12L, MEF2C, MEGF11, MEIKIN, MEIS2, MGAT4C, MGP, MID1, MLC1, MMD2, MME, MMP16, MND1, MPP7, MRPS6, MRTFB, MSI2, MSRB3, MT3, MTUS2, MYH9, MYL12A, MYO10, MYO1B, MYO6, MYO9A, MYOM1, MYT1L, NAP1L3, NBEA, NBL1, NCDN, NDST3, NEBL, NEDD4L, NEFL, NEGR1, NEK10, NELL2, NETO1, NETO2, NFATC1, NFATC2, NFIB, NHSL1, NHSL2, NIBAN1, NKAIN3, NLGN4X, NME5, NMNAT2, NNAT, NOL4, NOS1, NPAS2, NPAS4, NPL, NPTN, NPTX2, NR4A1, NR4A3, NRCAM, NREP, NRG1, NRG2, NRG3, NRGN, NRXN1, NTRK2, NTRK3, NUP93, NXPH1, NYAP2, OLFM3, OLIG1, OLR1, ONECUT2, OPCML, OPHN1, OPRD1, OPRM1, OSBPL3, OSBPL6, OSBPL8, OTOF, OTOGL, OXR1, P2RY12, P4HA1, PACRG, PAK3, PAK5, PALD1, PAM, PARD3, PARP8, PATJ, PBX3, PCDH11X, PCDH15, PCDH7, PCLO, PCP4, PCP4L1, PCSK1, PCSK1N, PCSK2, PCSK5, PDE10A, PDE3A, PDE3B, PDE4D, PDE7B, PDE8B, PDIA5, PDK3, PDK4, PDP1, PDYN, PDZD2, PEG10, PELI1, PENK, PGAM1, PGAP1, PHACTR1, PHF8, PHLDB2, PHYHIP, PID1, PIEZO2, PITPNC1, PITPNM2, PKIA, PLAUR, PLCB1, PLCXD3, PLD5, PLEKHA5, PLEKHA6, PLEKHA7, PLEKHH2, PLK2, PLPP4, PLPPR5, PLXNA2, PLXNA4, PMEPA1, POT1, PPARGC1A, PPARGC1B, PPIP5K1, PPM1L, PPP1R13B, PPP1R15A, PPP1R1A, PPP1R1B, PPP2R2C, PPP4R4, PRAG1, PRDX2, PREX2, PRICKLE1, PRICKLE2, PRKAG2, PRKAR2B, PRKCB, PRKCH, PRKD1, PRKG1, PRMT8, PRR16, PSD2, PSME4, PSTPIP2, PTCHD4, PTGES3, PTGS2, PTPRG, PTPRM, PTPRN2, PTPRO, PTPRQ, PTPRR, PTPRT, PTPRZ1, PYGO1, RAB20, RAB31, RAB39A, RAB3A, RADX, RALGPS2, RALYL, RANBP3L, RAPGEF4, RARB, RASAL2, RASD2, RASGEF1B, RASGEF1C, RASGRF2, RBFOX1, RBFOX3, RBM20, RBMS1, RBMS3, RBP4, RDH12, RELN, RERG, RGS10, RGS12, RGS14, RGS17, RGS2, RGS20, RGS4, RGS6, RGS7, RGS7BP, RGS9, RHBDF2, RIC8B, RIMBP2, RIMS1, RIMS2, RIT2, RND3, RNF150, RNF180, RNF185, RNF19A, ROBO2, ROR1, RORB, RPL17, RPL24, RPL26, RPL3, RPL31, RPL36A, RPL37, RPL37A, RPL39, RPL7, RPL9, RPLP1, RPS12, RPS14, RPS18, RPS20, RPS21, RPS23, RPS24, RPS26, RPS27, RPS27A, RPS3A, RPS6KA3, RRAS2, RRP12, RUNDC3B, RYR2, RYR3, S100A1, SAMD4A, SAMD5, SAMSN1, SAT1, SCD, SCG2, SCG5, SCN1A, SCN4B, SCN5A, SCN8A, SDC2, SEL1L3, SEMA3D, SEMA3G, SEMA5B, SEMA6D, SERPINB9, SERPINE1, SERPINH1, SESN3, SETBP1, SEZ6, SEZ6L, SEZ6L2, SFMBT2, SFRP1, SGCD, SGCZ, SGPP2, SGSM1, SH3BGRL2, SH3GL2, SH3RF2, SH3RF3, SHISA9, SHROOM3, SIPA1L2, SLC16A10, SLC19A1, SLC1A2, SLC1A3, SLC22A3, SLC24A3, SLC2A13, SLC2A3, SLC35D4, SLC35F1, SLC35F3, SLC35F4, SLC38A11, SLC41A2, SLC4A10, SLC4A4, SLC5A3, SLC7A1, SLC7A2, SLC7A5, SLC7A8, SLC8A1, SLC8A3, SLC9A7, SLCO2A1, SLCO5A1, SLIT2, SLIT3, SLK, SMAD3, SMOC1, SMOC2, SMPD3, SMYD3, SNAP23, SNCAIP, SNCB, SNTB2, SNTG1, SNTG2, SNX25, SORBS1, SORBS2, SORCS1, SORCS2, SORCS3, SOX5, SOX6, SPEF1, SPHKAP, SPON1, SPTBN4, SRARP, SRRM3, SRRM4, ST6GAL1, ST6GALNAC5, ST8SIA3, ST8SIA5, STK31, STK38L, STMN2, STRIP2, STRIT1, STS, STXBP5L, SUSD4, SV2C, SVEP1, SVIL, SYBU, SYN2, SYN3, SYNE1, SYNPR, SYT1, SYTL5, TAC1, TAFA4, TANC2, TBC1D4, TBXAS1, TEAD1, TENM1, TENM2, TENM3, TENM4, TESC, TESPA1, TET3, TGFBR1, THSD4, THSD7A, THSD7B, THY1, TIGIT, TIMP3, TLL1, TMC1, TMEM108, TMEM132B, TMEM132C, TMEM132D, TMEM163, TMEM178A, TMEM178B, TMEM196, TMEM232, TMEM26, TMPRSS9, TMSB10, TMTC1, TNC, TNR, TNS3, TOMM7, TOP6BL, TPM1, TPT1, TRHDE, TRMT9B, TRPC6, TRPM2, TRPM3, TRPM8, TSHZ1, TTN, TUBB2A, TUBB3, TUSC3, TXNDC16, UACA, UBASH3B, UCHL1, UNC13C, UNC5D, UNC80, UQCRB, USP25, USP3, USP6NL, UST, UTRN, VAT1L, VAV3, VCAN, VCL, VGF, VPS13A, WDFY4, WIPF3, WSCD2, WWC1, XKR4, XKR6, XYLT1, YPEL1, YWHAH, ZC3H12C, ZEB1, ZFAND2A, ZFP36L2, ZFPM2, ZFYVE9, ZMAT4, ZNF331, ZNF385B, ZNF385D, ZNF516, ZNF608, ZNF804A, ZNF83, ZNRF3
Column: 41467_2025_57339_MOESM3_ESM.xlsx-S6-Unnamed_1

Genes (53): AGBL4, ASIC2, CACNA1C, CACNA2D3, CACNB2, CACNB4, CALY, CAMK1D, CHRM3, COX4I1, CSMD1, DCC, DNAJB1, EPB41, FGF14, FOSB, GABRB3, GRIN2B, HOMER1, HPCA, KCND2, KCNQ5, MACROD2, MAP2, MYT1L, NFIB, NRG1, NRG3, OPCML, PDE10A, PDE7B, PLCB1, PPP1R1A, PPP1R1B, PRKCB, PTPRM, PTPRN2, RARB, RPL24, RPL26, RPL31, RPL37A, RPS18, RPS21, RPS27, RPS27A, RYR2, RYR3, SCN4B, TANC2, THY1, TPT1, UQCRB
Column: 41467_2025_57339_MOESM3_ESM.xlsx-S8-Supplementary_Table_S8_Druggability_Analysis_for_highly_connected_target_genes_and_log2FC_from_DE_analysis_in_D1-_D2-MSNs

Paper: PMC11982542
